Paper: PMC3518758
Source: Rummagene, which extracts columns of genes from supplementary tables. Genes are given as human symbols even where the study used another organism, and not in the table's order.

Column: nihms398267.nxml--TargetID
Caption: and non-infected cells and selected those genes significantly regulated, according to our stringent parameters (**Table 6**)  Differentially express genes in H37Rv M. tuberculosis infected THP-1 cells and its regulation by PAR-1 inhibitor SCH79797EBI3SPP1IL4I1MMP1IL1BCCL3CXCL10CCL3L1CCL2ADAMDEC1CNTNAP1IL8SLAMF8CD14IL7RSGKCCL3L3SGK1BCL3NFKB2MMP9IFI44LTNFTLR8RGL1CD83PLA2G4CNFE2L3TNFAIP3SOD2PMP22FEZ1EPSTI1GPR84RELBMSCFTH1NCF1NCF1COAS2GBP2ECGF1MMP25OAS3MX1ZC3H12AIRF7
Genes (44): ADAMDEC1 BCL3 CCL2 CCL3 CCL3L1 CCL3L3 CD14 CD83 CNTNAP1 CXCL10 CXCL8 EBI3 EPSTI1 FEZ1 FTH1 GBP2 GPR84 IFI44L IL1B IL4I1 IL7R IRF7 MMP1 MMP25 MMP9 MSC MX1 NCF1 NFE2L3 NFKB2 OAS2 OAS3 PLA2G4C PMP22 RELB RGL1 SGK1 SLAMF8 SOD2 SPP1 TLR8 TNF TNFAIP3 ZC3H12A

Column: nihms398267.pdf-7-TargetID
Genes (25): ADAMDEC1 BCL3 CCL2 CCL3 CCL3L1 CCL3L3 CD14 CD83 CNTNAP1 CXCL10 CXCL8 EBI3 IFI44L IL1B IL4I1 IL7R MMP1 MMP9 NFKB2 RGL1 SGK1 SLAMF8 SPP1 TLR8 TNF

Column: NIHMS398267-supplement-1.docx-1-Target_ID
Caption: admixture as we did before (1, 2). The λ value of admixture was 0.95 (**Table S1**)
Genes (26): ACTA2 ALDH1A1 ARRDC5 CACNA2D3 CCR2 GAL GPR183 HK2 HPDL HSD11B1 ID3 MS4A3 NAV3 P2RY2 PDPN PPP1R27 REPS2 SERPINB10 SERPINB2 SERPINI1 SNAP91 THBD TIFAB TIMP3 VCAN VIT
